Source: Rummagene, which extracts columns of genes from supplementary tables. Genes are given as human symbols even where the study used another organism, and not in the table's order.

Genes (1234): SSTR1 ACER1 PACC1 UBXN10 HLA-E HJURP PODXL2 CATSPERD ANXA11 HSPBAP1 SEZ6 GLUD1 GPR161 MTSS2 KRT73 CILP PDE7B EXOC7 SLC22A4 SP5 IL5RA GPR153 MYH14 SHISAL1 ZNF235 IBTK NPBWR2 PTPN5 HNRNPA1 ARMH3 TMEM38A ESRRB TCAF2 SEMA5B MAPK4 POU3F1 CHRNG PIRT NEB PLPPR2 LXN TARBP2 SFRP2 APOL6 KLK8 TGFB3 MYL2 WSCD2 DGLUCY NT5DC1 WASF2 DAAM1 TMEM116 PCDH11Y LOXL3 BBS12 VANGL2 PTCHD4 FABP7 FBXO31 SLC9A3 TNNT1 TMEM158 TCAP DNAI1 ZNF74 GRINA MSH4 PLA2G4C GPX8 ABCB9 DDIAS MXI1 PML CCDC71L OR2M4 SAXO1 HTR1D KRT9 PSD ANAPC7 SPATA31C2 CCDC181 STMN4 TSEN34 CENPK CLIC5 CLIC6 MROH7 PEX11G CABCOCO1 ADAMTS16 CARHSP1 VAMP1 PDE8B AMPD3 EIF4E1B SLC35G2 PLEKHN1 NINJ2 GPRIN2 KDM2B MFSD2A MIF SGCG ESYT2 ZNF124 GUCD1 AGO1 SEZ6L2 TXLNA PER1 RBFOX3 CPLANE2 INKA2 CAPN14 ZNF850 PRKAA2 PPM1J H2BC21 MAGED2 ALB GALNT12 C2CD5 RBM46 ZCWPW1 POLN COX6A2 PDS5B GSR TMEM163 RHCE ISCA1 DDN TROAP STX5 TRIM73 PPDPFL IL20RA ZC2HC1B ZNF846 MRPL57 HSPB3 EPYC EZR PRX SIPA1L1 RSPH3 ANGPTL8 TUBA4A NMRK2 OGA KRT15 TMEM205 DGKZ ZNF556 ZBTB42 ECE1 CES2 TNNC1 ADRB1 TCTA TUBA4B TTL HSPA6 DNMT3A PAPPA2 DUSP5 MYCL ANKRD62 IPO9 OGDHL GPI AGBL2 CFAP36 DNASE2B RHBDD2 RNF103 CAT DUSP13B LMOD2 MCC SGCA EDN2 BCL2L13 CRAT THBS4 MAPK10 SCNN1B SH2D4B ZDHHC1 IGFL2 NFX1 MOS REEP5 VCX2 CATSPERZ ASB15 TMEM268 CENPF ZFPM1 ASB6 ANGPTL4 GPT HLF CARD11 SERPINB5 SYNDIG1 RETREG2 GPC2 PCBP3 TNNT3 SERINC2 HSPA12B ALDH18A1 PACS1 CALY PPME1 KCNS3 SKOR1 DLG2 FAM9A DOK4 CIDEA LDB3 SAMD9L CCDC141 HIP1R LBX1 ARC CACNG1 SLC4A4 IFITM1 GLCE CCER2 TNNC2 MAGI1 TMTC3 SERTAD1 GARRE1 SH2B3 MAP7D2 AGPAT3 C8orf34 GSDMD SLC12A1 PLCXD3 DKK2 MED29 C19orf12 LSMEM1 CCIN CTLA4 BEND3 GPR37L1 SNTG1 KCNJ11 CAMK2A ANKRD2 SP100 VIT TRIM35 UNC45B STAT6 ACTA1 MR1 FAM120C REXO5 RAB3D GJA3 LCE3A COL4A4 MATN1 DMBT1 NR2F1 TRADD MYO5B ERF FBXL22 EPCAM TRIM62 RAB4A XPOT MARS1 MOGAT3 RELL2 CYP3A5 H2AC6 ASB18 CREB3 MYL4 ATG10 KCP POPDC3 CTTNBP2 ISYNA1 RPE65 ECI1 AHCYL1 TEX30 TBR1 CLPTM1 ANKLE1 XG KLHL41 FAXDC2 DNAH3 ZNF524 ST6GALNAC6 LMLN HMGB2 UPK2 GRPEL2 SAMD3 FSIP1 SLN H2BC5 FAM131B LRCOL1 ZNF692 SRP68 SPAG8 PVALB MYH3 GLB1L3 SYT5 JARID2 F13B KHDRBS2 EFCAB12 FSTL3 CPLX2 LHCGR HMGA1 CDRT15L2 KCNJ12 NXF3 SPATA20 TMEM187 CRACR2A PSME1 SARDH ACTC1 AARS1 SIDT2 DOK7 COG4 AKAP3 CHTF18 PDCD4 RAD51B MB PKIG PRICKLE1 FSCN3 SGSH GNG13 ACTN4 NDRG1 PAFAH2 NBPF4 PHYHIP PRCD MGAT5B P4HTM VAMP2 EEF2 IL17RE RABIF TMEM47 PDYN POU4F2 DCDC2 CFAP43 MAP4 GGN MYL11 LRRC2 MYCBPAP SP140 ZFP41 DMWD MFAP2 BCL11A YIPF7 INTS12 CLCF1 DZANK1 GOLGA8H CLDN6 BCAT1 ITGB6 LYPD3 EZHIP TSPAN16 SOX10 PRELID3A SLC6A19 GPR142 ELFN2 ARHGAP18 TIMP1 EFHD2 DCLRE1A SIRT3 PRXL2C PTCD3 GATA1 VAC14 CCDC77 LOC124902694 PLK1 TBC1D10A EPN2 CRTAM ATRNL1 LGI2 TMEM215 AK8 LY6E ROM1 UBE2T OTUB2 CIDEC TRIM51 LBX2 MUC21 OR2T8 H2BC4 MYMK SHBG CHRND CRY2 CEMIP HTR1F UBE2Z UTS2R PTPRH NUF2 TRIM58 PLXNA3 KLF16 PDZD7 POU6F2 MXRA7 PWWP3B NEXN GNA11 OLR1 TMEM244 RNF170 PHYHD1 LMNA SPRR2G USP31 CDK8 DMBX1 RWDD2B CAV3 KREMEN1 TNS4 MYH9 HHIPL2 RTKN2 SERTM1 SARAF SPINK13 TAGAP KIAA1614 MYOM3 RCCD1 ZNF350 SGK2 PTTG1IP DNAJC6 LDLR SMIM10L2B SERPINB10 FAM124A IGFBP4 PLA2G2C EGR4 CACNB4 SYCP2L C1orf105 OPTN CA14 ZNF575 TCHP RIMS4 RAN VPS26B USP51 CRIP2 NR1H2 PAK3 ARMH1 TCF25 PALM3 SST TADA1 CENPA SLC11A2 CDIP1 TNNI2 FES P2RX3 PLSCR4 NPAS2 GPR137B TDRD3 LDHAL6A PRPF40B SMPD3 KCNH3 EMD TBX10 MACC1 SAP18 C20orf203 GABRR1 VWA5B1 CENPO SLC25A23 COL8A1 FRK MYBPC2 TICRR WNT8A SIK1 SPMIP4 LOC730098 LDHB VMAC SH3RF1 C6orf132 GCNT3 YBX2 COL2A1 CAPS GLMN DUSP9 IQSEC1 DAPL1 LPIN2 ZBTB16 CKAP4 ELAC1 DCT DIXDC1 DOCK3 AQP5 RGS11 RIPK1 TMCO4 ZMYND10 SMYD2 GSTK1 WDR31 PLCD1 IGSF9 NREP SHD SMARCD1 BAIAP2 C5 DTX1 ACADS TMEM132A SHLD3 ANKRD7 ATE1 TTN NME4 TPRG1L ULK4 RNF32 ADGRL1 ATAT1 SPATS2 KIAA2012 PCSK1 TRAFD1 CSPG5 OLFM1 BRI3BP NUDCD3 TMED2 C9orf50 FHDC1 GAREM2 PARP10 CBX1 H3-3B LMOD3 THOC1 CSRNP1 RTL1 RSPH1 IL36R SOHLH2 NCR1 CCDC150 C17orf107 ERICH1 NCAPH PDE1B EXD1 RPTN LEFTY1 KRTCAP2 COBL PIP5K1B TNNI1 STK31 NSD2 PYGM TRIM36 FIGN CFTR SERTAD3 CKMT2 HSPB7 MTHFD2 APOBEC3F SEMA6D MGAT3 SINHCAF PHOX2A ARL9 APBA2 TNFRSF14 CHMP3 EMX2 RNF166 C2orf72 EEF1AKMT1 ITIH2 CYP2W1 DLL3 FAXC RPL3L DDX55 PPP1R27 FAM156B MYF6 SYNPO2 NMT2 COL20A1 FAM9B NAPB TIMELESS DRC1 PMEL NLRX1 MXRA5 CFAP299 PRKCB ATXN10 TRIM21 ZNF395 FBXL5 DNAJB5 NTSR1 LUC7L IFI35 CLVS2 INSYN2A SYNJ2 ASCC1 RPP21 CACNG3 CAVIN4 RAP1GAP MAP3K21 GCGR STAC3 KLHL4 GPRIN1 PLA2G4E UBE3D SHISA6 MAP3K14 MPZL1 NLRP1 CCDC159 MAFB NUB1 STMN3 CASP6 SCRG1 POLQ ATOH8 TMEM120A APOBEC2 RAPGEF3 FGF6 PLEKHF1 PCDHGC3 NFIX KISS1 KLF1 COL6A5 DECR1 RNF180 PIGV SPTLC3 RUNDC3A SLC6A12 TMEM266 RYR2 GNPDA1 BLM PRKAG3 APOBEC3G ADORA2B DCAF11 PDE4B ABCC1 ABCG8 HDAC5 FOXF1 WNK1 WBP2 CASQ1 SLC39A11 FUOM DLX3 CST1 IL17B MYH1 SLC35D3 DNMBP IDH2 IGSF9B GDF3 PLEC ABCA2 CLIP2 ESPL1 TARBP1 MIF4GD BTBD17 DNASE1L3 FOXO4 SYNDIG1L TSHR OBSL1 NINL KRTAP9-1 LMO2 FMO1 TMEM225B LPAR3 SLC10A3 DACH2 SERPINB13 PDIA6 TSEN15 LOC400499 RNF175 LGI3 ZNF324 SERPINF2 MT1E PAPLN MYOT PGBD1 TMPRSS13 BRS3 MEPE ATP8B1 ASTL DAPK2 SPAST PTPRN ADGRG2 EPHX1 PARVB TOMM70 MADD MCHR1 PDCD1 NR1H4 NRSN1 CKM LYNX1 KRTAP3-2 KLHDC8B GSTM3 TMEM108 TPCN2 PRKCQ VAT1L PCLAF ANO7 DQX1 TPBG TTC13 TBX1 TRAF3IP2 CMIP PITPNA CHAF1A SLC9A2 ST8SIA3 FBXL8 DHDDS PHLDB3 DES MYBPH NR3C1 HHATL CDC37L1 MSTO1 ZNF519 IL20 DNAI4 ANKRD53 NWD1 KDM5B FOXD4L1 FAM163B C16orf86 GRHPR POSTN ENTREP3 SULT1C2 FYB2 WIPI2 CARMIL3 ASTE1 ETV7 RAD54L ZNF804A PGCKA1 SYT17 LIPG TMC5 TDG UBE2QL1 THRA VIM PPP2R2D PATL2 OTOA PIF1 TSC22D4 SLC39A2 ASPHD1 STEAP1B TRPC4 ENTPD6 MRAP2 LAMA2 NTN1 CRB1 SOCS1 HES3 SNX5 SLC1A1 EXO1 DIO3 ZBTB4 CXADR SLC25A30 ZDHHC21 MUC19 MYOZ2 USP44 TMEM74B MDH2 LRRC20 FOXA3 CCNA1 YARS2 ATP1A2 PDLIM3 FAM120AOS ZNF492 DNAL4 RAET1E DNASE2 CDK5R1 CCT6B AANAT HAND2 CTSF RNF112 SLC27A2 NUMBL SPACA9 ELSPBP1 DDT SACK1E CDKN1A GLDC ZNF678 ZYG11A NAPA TAFA3 DTX3L PXT1 PCDHGC5 AOX1 ADO MND1 TRIM67 GNB5 B3GNT7 PNLDC1 BIN1 TERT PLAAT4 KLHL30 COL4A3 SLITRK4 TNMD ATP6V1E1 ZER1 PITPNM1 LYZL4 B4GALT3 KRTAP5-10 ULBP1 HSD17B6 PGBD2 DLK1 HP PRPH SOWAHA TF XKR3 RIN1 NEK11 SLC7A7 TJP3 SFRP5 SYT16 ADHFE1 IRF7 GP6 EXOSC7 CLXN ASB2 TBC1D25 NKX2-1 CACNG2 EFCAB6 RNF227 ABLIM3 H3-5 HACD3 BLVRB ILF2 NKAIN1 SNCB ZNF695 PPP1CA MESD SCNN1A AKR7A2 MUSK MYADML2 ASS1 CTRC GOLGA8O IGFL3 NUDT7 OR7D2 NR1H3 HCN2 ACBD4 FZD2 STK17A MMGT1 EML3 APOB VCX TAFA2 ASAP3 SNCA FERMT3 MRO MYMX ABCC12 NCKAP1L ABCC5 SLC9A4 APOE IDO2 CCND3 SLC17A8 SCTR DHRS4 GINS1 SQSTM1 GPA33 CDKN2B STK11 PDE4D DCAF4L1 CLK2 TMPO KIR3DL1 PSMB8 HASPIN STYXL1 ZDHHC3 HMGCL FOXA1 JPH2 KIF18B FAM120A FAT2 P2RY2 EFNA4 CA3 MSR1 HADHB MROH8 SV2C NFIC TIPARP GPR62 KIRREL3 TUT7 KAZN ATG9B ESPN SAPCD1 VRK1 BEST1 GADD45A NINJ1 OXTR C4orf46 ADGRG7 SPATA2L RAD51AP1 DEAF1 DTNBP1 FAM184B LIPC MRLN HJV GXYLT1 SUMO4 LNP1 ASPNAT RPS6KL1 PPCS LHPP SCN1A PRKN SECTM1 TRIM63 CRLF1 ANP32A MT2A NABP1 KRTAP5-1 CFAP300 CAPNS1 JAK1 CNTN4 DNAH9 RTP5 NETO2 KRTAP4-12 FAM3B ST6GALNAC2 KCNT1 ECEL1 HRC TRIM71 TRIM55 DUSP2 CAMK1G TEKT5 FBXO40 USP36 TYRO3 SLCO1C1 VWA3B DCP1B CSMD1 IL22RA1 KRT39 GCNT4 KCNK4 STAG2 ODAD3 SUSD2 CDNF IMMP2L NXPH2 PCK1 EPHA5 CYB5D2 PLCG1 KCNQ4 KRT32 LUC7L2 C2orf80 MT1M TOLLIP RNFT2 PHF24 KLB NQO2 KERA IP6K3 FBXL19 XK LRRC73 ARID5B FBN3 MYRF SCGN MYO18B PLAG1 CEP135 PLA2G3 ADM5 LRP2 MYCN CD7 BNIPL FLRT3 SLC10A4 SIK3 IL40 SPMIP6 TSPAN8 MYH7 CFAP144 H1-2 OR7G2 SYNPO2L MYH8 KCNJ3 RNF141 MYH6 CEP250 RBM24 FCMR RBM43 FN3KRP KIF19 GJC1 SHISA4 GRAMD2A OVOL1 GNAI1 C22orf31 ALDH1L2 SHFL B4GALT6 MICAL1 ETV5 CCDC3 QRFPR ATP2A1 PPP1R3B DDB2 GTPBP3 SMIM19 PTPN22 TM6SF1 PMM1 SMTNL2 MYLK2 SYT6 EFNA3 EGR2 BICD2 GARNL3 LONP2 NCAPD2 ERN2 PLA1A CHRNA1 PAX5 SNAPC2 CHGB STAT5A SLC16A11 CASQ2 ANKRD1 NUP214 DUOX2 FABP6 IFIT3 CLMN ADGRE1 UNC5A KANK2 TMEM33 MEF2C HNRNPD CACNA1S MAFA SFMBT1 DZIP3 KRT40 OPLAH MEIG1 IDO1 LAD1 ENPP1 TRPM5 LATS2 C11orf87 STON1-GTF2A1L ATF5 C2orf66 CAMK1D AGER ALPK3 DBH OGDH RHO POLR3G APOBEC3C SAMD13 PROM2 DIAPH3 MYOZ1 CDC42EP4 EYA4 TNNT2 FGF2 SELENBP1
Column: 44319_2024_303_MOESM5_ESM.xlsx-B_DEGs_EWS_patients-Unnamed_0

Genes (1231): NSD2 SAP18 CTLA4 SERPINF2 GRHPR FRK LRRC20 ASPHD1 ASTE1 CRACR2A BBS12 MAFB SEMA5B UBE3D TUBA4A ZNF124 BLVRB HSPB7 ALDH1L2 CFAP299 NINJ2 ADGRG2 PRXL2C TAFA3 NUDCD3 SYNDIG1 PLA2G2C CDKN2B HNRNPA1 SYNPO2 PLA2G4C DAPL1 SERTAD3 RELL2 HLA-E HHIPL2 RABIF ISCA1 FOXD4L1 DQX1 STEAP1B SLC10A4 CSRNP1 INTS12 MROH7 CCDC181 FOXA1 PDE8B TMCO4 RAB4A ACTN4 RNF166 FABP6 SCN1A COL6A5 KLF1 GPA33 GXYLT1 FES ZBTB16 DNMBP RIN1 PIRT KCNJ3 THRA GGN ATP6V1E1 ZNF850 NR1H2 RNF175 FAM163B CAT SIRT3 PTPN5 TTN ZNF575 NMT2 SLC6A12 LMLN FOXA3 MEIG1 CLDN6 MFSD2A TXLNA HTR1F FAM3B PCDHGC3 TRIM62 OR7G2 RHO ETV5 BCL11A ANXA11 CCNA1 RIMS4 NFIC NUMBL PRKN B4GALT3 LDHB SP140 NCR1 SNCA PDLIM3 LYNX1 AKR1C8 TUBA4B SERTM1 EDN2 PALM3 NPAS2 DIXDC1 GSDMD NME4 USP31 ALDH18A1 TPBG FGF2 TIPARP THBS4 RAD51AP1 POSTN MT1E RUNDC3A MYRF GATA1 ACER1 GNAI1 PEX11G OR4E1 AGO1 PPDPFL TM6SF1 FBXL22 PDCD4 ZCWPW1 PRX KRTAP4-12 FAM120C TF DOCK3 GNB5 TMEM268 KIR3DL1 DOK7 ALB FZD2 TOMM70 ELFN2 VCX2 BCAT1 B3GNT7 CHAF1A PCDH11Y DRC1 MYH14 TNNT3 H2AC18 DZIP3 OGDHL TPCN2 TDRD3 GPC2 CAVIN4 SIDT2 DUSP2 PGBD2 SGCA KCNJ12 MADD TBX10 SERINC2 PLCG1 SPTLC3 VRK1 MYBPH TBX1 GLDC SELENBP1 HMGA1 ASB18 NKX2-1 PTPN22 PGBD1 NXF3 ZNF492 ECI1 GPR161 MRPL57 MUC19 PLEC SIK1 TADA1 CAMK2A ZNF324 KCNH3 RPE65 GARNL3 GDF3 RPS6KL1 RPP21 HAND2 RAET1E NINJ1 SOX10 SMYD2 TGFB3 RNF32 NMRK2 CDK8 C16orf86 LMO2 TBR1 THOC1 PACC1 LHCGR CEP250 GARRE1 RAN MYH8 SPACA9 PXT1 SLC6A19 PDE4D PPME1 ACTC1 C17orf107 SIK3 MYH3 SMARCD1 DNAH9 ULBP1 LBX1 TMEM116 DCDC2 CCER2 SSTR1 CLMN DDX55 ATG9B NR2F1 PCBP3 FAT2 LY6E ADAMTS16 HNRNPD ASAP3 MYBPC2 ADGRL1 ST6GALNAC6 CA14 POLQ SP5 NXPH2 OR2T8 SPATA31C2 TARBP2 DNMT3A PLA1A IFI35 PLAG1 DACH2 PRELID3A ASPNAT EFNA3 CILP RNF170 CXADR FOXF1 FAM9B DCLRE1A SNX5 PLEKHN1 GADD45A MSTO1 KIRREL3 CSMD1 SNCB TNNT1 NABP1 NUDT7 ZNF695 KIAA1614 LNP1 SOHLH2 MRO SERPINB5 GNA11 SHFL CIDEA GPR153 CARHSP1 TRIM67 RAB3D ZNF235 TEX30 APOBEC2 VANGL2 TDG ESPN ST8SIA3 SMIM19 SPAST HSPBAP1 CCIN SNAPC2 LAMA2 LPAR3 AGBL2 PODXL2 CFAP300 ABLIM3 STK11 OLFM1 RNF180 NCAPD2 DNAJB5 C6orf132 CLK2 ZFPM1 AOX1 ZNF678 FHDC1 RWDD2B TAFA2 PARP10 C5 CPLANE2 MYLK2 TCAF2 SLC35G2 MYOM3 DAPK2 SHISA6 RBFOX3 ILF2 ATG10 EZR ATE1 PDCD1 ASB15 SLC17A8 PDYN SLC35D3 VWA3B TSPAN16 SLITRK4 COBL ANKRD53 WIPI2 KLHDC8B OGDH C22orf31 GPT H2BC21 MXI1 PHOX2A FAM120AOS GLUD1 PRICKLE1 ZNF519 LRRC73 CRIP2 SHBG MYH6 CCDC150 EPHX1 OXTR SAMD3 SNTG1 SPMIP4 CTSF AK8 ADORA2B TSEN34 TNFRSF14 PLCD1 MAPK4 F13B DECR1 GLCE PPCS TMPRSS13 IDO2 RNF103 DUSP9 INKA2 SLC16A11 NEK11 VAC14 ESPL1 CLPTM1 MYMK SULT1C2 COL4A4 MIF4GD TMTC3 TYRO3 CFAP144 GPR62 NEB DZANK1 SHISA4 ANKRD62 EXOSC7 CKMT2 POPDC3 UBE2T DTX1 ADGRE1 TRADD MR1 CHRND APOB CHRNG AKR7A2 PDE7B GJA3 MESD TOLLIP SYCP2L IDH2 GALNT12 KISS1 ENPP1 MT1M SGSH UBE2Z KIF19 MED29 TNMD VWA5B1 ACADS EEF1AKMT1 MYCN GLB1L3 TRIM71 CACNG1 TNNC1 PYGM CAPN14 RCC1L FAXC KHDRBS2 TMEM108 LDLR EMD ROM1 UBE2QL1 SH2D4B H3-5 RAD54L SLC39A2 LBX2 CALY PMEL ABCC12 KRTAP5-10 HADHB RAD51B RCCD1 EFCAB6 CLCF1 TAGAP DIO3 TRIM51 SPMIP6 FUOM ZDHHC3 ADHFE1 TARBP1 LGI3 C20orf203 PHYHIP PLAAT4 APOBEC3C GPRIN2 CDRT15L2 TSPAN8 CKAP4 XK ZNF670 SLC9A4 ODAD3 DUSP5 MCHR1 HP KAZN AQP5 SAMD9L CABCOCO1 FBXL8 CCDC141 C2orf80 CCDC159 PTPRH C2orf72 MYF6 CBX1 HTR1D DNAI4 COL8A1 SERTAD1 TSEN15 IL17RE ZDHHC1 CCND3 STK17A TNNT2 MYO18B KRT73 CATSPERZ TJP3 EGR2 AGER NCAPH DOK4 GJC1 ZNF556 BRS3 TCHP CTRC NPBWR2 HSD17B6 PTCHD4 BRI3BP SCGN P2RY2 FSTL3 FABP7 ADGRG7 SUMO4 WBP2 ELAC1 SKOR1 ZER1 PITPNA EIF4E1B TTC13 KRT32 RHBDD2 ANKLE1 SMTNL2 PIF1 IL17B HCN2 SARAF VAMP2 CACNA1S MSH4 LGI2 TIMELESS FMC1-LUC7L2 KLHL30 PRKAA2 UTS2R ANAPC7 ARID5B DNAJC6 BEND3 SLN ATF5 NINL ARMH3 FSCN3 MIF TPRG1L STMN4 TNNI1 ARHGAP18 CDNF ZDHHC21 SLC4A4 FOXO4 IL20 SEMA6D RIPK1 MEF2C SYT16 HASPIN USP44 NUB1 SLC12A1 MAP7D2 FGF6 NQO2 NETO2 IL36R OPTN RAP1GAP SERPINB10 GTPBP3 FBXO31 SLC9A3 H1-2 DHRS4 COG4 PRPF40B PAPPA2 SLC9A2 ADM5 COL20A1 COL4A3 UPK2 REEP5 KCNS3 LDB3 MFAP2 EML3 JARID2 HMGB2 CYB5D2 ERICH1 KDM5B HLF PML ULK4 CATSPERD LRRC2 LUC7L SFRP5 UNC45B SYT6 ZNF804A NR1H3 SYNJ2 PCK1 PROM2 GNG13 ZMYND10 YBX2 PACS1 ISYNA1 LMOD3 NREP UHRF1 CASP6 IDO1 NLRX1 PTPRN HRC GNPDA1 KLHL4 WDR31 TMEM33 PGCKA1 C1orf105 PLA2G3 P4HTM MYCBPAP MT2A ZC2HC1B ABCB9 WSCD2 JAK1 SAMD13 NWD1 RPTN POU6F2 SIPA1L1 MROH8 SLC1A1 CASQ2 PER1 GPR137B LPIN2 DKK2 ASB6 ESYT2 RBM43 SARDH PPP1R27 ATP2A1 TRIM35 POU4F2 JPH2 MAPK10 SLC25A30 PPP1CA ZBTB4 KCNJ11 LAD1 IFIT3 TMEM225B DMBX1 CACNG3 OLR1 TSHR OVOL1 XKR3 SPATA2L USP51 PTTG1IP SPRR2G RNF141 MYH7 PRKCQ ATP1A2 DDIAS KLK8 H2AC6 EFNA4 MB OPLAH LSMEM1 APOBEC3F TNNI2 MYL11 YARS2 RSPH1 PLXNA3 DNASE2 SMPD3 SAXO1 ATOH8 SH3RF1 CEMIP CPLX2 C8orf34 GCGR TRIM58 HJURP GPX8 ARC VAT1L MXRA7 POLR3G SPINK13 TMPO TMEM187 TRIM63 PAK3 MDH2 NAPB PITPNM1 TMED2 RNF112 MYOZ2 STAG2 AHCYL1 TCTA TRIM21 ANKRD1 PDS5B MYH9 SPATS2 HSPA6 ASCC1 PWWP3B C2CD5 EMX2 WASF2 ZBTB42 TSC22D4 GINS1 XPOT CLIP2 KREMEN1 IQSEC1 RYR2 P2RX3 SYNPO2L UBXN10 DUOX2 CD7 ASB2 SINHCAF VMAC ACTA1 EPCAM AGPAT3 ERN2 ZNF692 DTX3L CNTN4 GP6 SFRP2 TROAP SYNDIG1L CCDC3 CENPF DCAF4L1 PTCD3 MND1 NAPA SYT17 MAGED2 FBN3 VCX DIAPH3 TMEM163 FAM131B CAMK1G H3-3B TAF15 GABRR1 FBXL5 SLC39A11 IL22RA1 MYOZ1 SAPCD1 TMEM38A PIP5K1B ADRB1 LMOD2 RTL1 TRIM36 EGR4 RSPH3 SUSD2 TMEM244 RBM24 ENTPD6 CHTF18 H2AC19 BEST1 MTHFD2 FLRT3 CDC37L1 MYADML2 PDIA6 ITIH2 CST1 TRAF3IP2 HSPA12B STAC3 OTUB2 SPAG8 MRAP2 NLRP1 IGSF9 HIP1R DDT C9orf50 CFAP43 GAREM2 CDK5R1 PSME1 KRT40 DNASE2B PLCXD3 SLC27A2 KDM2B DCP1B PPP2R2D GRAMD2A SQSTM1 OR2M4 IL5RA KCNQ4 ACBD4 C19orf12 ASTL PLEKHF1 FAXDC2 ASS1 SOWAHA ANP32A TMEM74B DGKZ IBTK CRLF1 SP100 GOLGA8O MEPE BLM MTSS2 DCT NCOA4 SEZ6 CRY2 MSR1 GOLGA8H SOCS1 TMEM47 TBC1D10A ITGB6 NFX1 ANGPTL8 ABCG8 FAM156B APBA2 C2orf15 ELSPBP1 FCMR H2BC5 LYPD3 STAT5A RPL3L ZYG11A ABCA2 CHMP3 BAIAP2 ZNF395 EPHA5 FAM124A B4GALT6 SPATA20 HACD3 EXOC7 DLX3 VPS26B LHPP HMGCL SST C4orf46 ECE1 CASQ1 FAM120A AARS1 CKM PAX5 MAP3K14 TNS4 TCF25 CEP135 SRP68 PSMB8 KANK2 APOBEC3G CAPNS1 TMEM158 SECTM1 KRTAP9-1 CCDC77 MUSK CCDC71L MYO5B SCRG1 MAP4 STAT6 EPYC PLK1 BIN1 EEF2 TMEM205 GSR ANKRD2 TERT VAMP1 PRKCB ARL9 RHCE GPRIN1 LIPG IRF7 GLMN CRB1 KERA ABCC1 PNLDC1 DAAM1 PARVB CDKN1A OBSL1 ERF MOS MGAT3 PDZD7 EXO1 SACK1E SLC10A3 NFIX BICD2 STON1-GTF2A1L ZNF524 CREB3 SV2C TMEM120A TRIM55 FBXO40 NTN1 ZNF74 ANKRD7 PHYHD1 GPR142 BTBD17 PRKAG3 CTTNBP2 SHLD3 GCNT3 ADO USP36 TRIM73 GPR37L1 ATXN10 CES2 MUC21 ZNF350 CLVS2 PDE1B DNAI1 NR1H4 ECEL1 MYL4 PCDHGC5 C11orf87 SLC11A2 PRCD AMPD3 DHDDS NDRG1 MYCL NRSN1 PLSCR4 DLK1 ARMH1 UNC5A KRTCAP2 PHLDB3 KCP KRT39 WNT8A KRT9 MAFA LIPC PCSK1 PCLAF CYP2W1 C2orf66 CARMIL3 PATL2 POU3F1 RGS11 CARD11 DTNBP1 IPO9 FAM184B IL20RA MYH1 CIDEC FMO1 SERPINB13 FBXL19 KLF16 CFAP36 DES MATN1 NKAIN1 TMEM132A KRTAP3-2 OTOA IP6K3 RBM46 TUT7 DCAF11 ALPK3 TEKT5 LRCOL1 DMWD MXRA5 WNK1 GRINA KRT15 ANGPTL4 DNASE1L3 LXN NCKAP1L ENTREP3 TBC1D25 ST6GALNAC2 MOGAT3 EXD1 SGK2 PKIG SYT5 BNIPL EFCAB12 FERMT3 LDHAL6A TICRR APOL6 CLIC6 MMGT1 OR7D2 CSPG5 LOXL3 CLXN CRAT CAMK1D DDN RNFT2 POLN STK31 LMNA HJV MACC1 RTKN2 DLG2 AANAT GCNT4 EZHIP IGFBP4 QRFPR DDB2 TRPC4 ANO7 CENPA KIF18B CAPS SFMBT1 LONP2 PVALB GPI VIM SCTR CA3 TNNC2 NUP214 GSTK1 CLIC5 SCNN1B MPZL1 XG COL2A1 GSTM3 DGLUCY IMMP2L CDC42EP4 TIMP1 PIGV FN3KRP COX6A2 SGCG PLA2G4E PAPLN HDAC5 NEXN FYB2 SLC7A7 PPP1R3B HSPB3 LATS2 FSIP1 CAV3 SLC22A4 IGFL3 PRPH CFTR PSD HES3 NTSR1 IGSF9B APOE DMBT1 LRP2 KCNT1 CYP3A5 GUCD1 IL40 PDE4B MGAT5B STX5 CACNG2 DBH CENPK SEZ6L2 IFITM1 SHISAL1 LCE3A CRTAM GRPEL2 NR3C1 ZFP41 DNAL4 DNAH3 ATAT1 FAM9A BCL2L13 FIGN SLCO1C1 GDF10 DLL3 ESRRB MRLN LYZL4 TRPM5 EPN2 ATP8B1 SCNN1A TRAFD1 KLHL41 CDIP1 PMM1 CENPO SH2B3 NT5DC1 KLB ABCC5 MAGI1 CMIP ETV7 NBPF4 PPM1J SLC25A23 SHD MYOT TCAP HHATL RETREG2 INSYN2A STMN3 EFHD2 STYXL1 LEFTY1 CCT6B TMC5 TMEM215 OGA DEAF1 CHRNA1 ZNF846 CHGB TMEM266 IGFL2 VIT ATRNL1 RAPGEF3 EYA4 MCC AKAP3 MICAL1 TTL KCNK4 MYL2 KRTAP5-1 MAP3K21 PAFAH2 CACNB4 NUF2 YIPF7
Column: 44319_2024_303_MOESM5_ESM.xlsx-B_DEGs_EWS_patients-Unnamed_7

Genes (225): HLF DAPK2 ECI1 DIAPH3 B4GALT6 ISYNA1 TRAF3IP2 POU3F1 SYT17 OLFM1 KIAA1614 ADHFE1 SCNN1B ATXN10 ECE1 JAK1 DZIP3 CACNG3 NTN1 PCDHGC3 ABCC5 RELL2 GJC1 TRIM62 STYXL1 DCDC2 MICAL1 NUDCD3 STK11 ASCC1 AKR7A2 CDIP1 CCDC159 TMEM158 ZCWPW1 PDE7B KRT40 CA14 COL4A4 FBXL8 APOE CDK5R1 TADA1 SEZ6L2 HCN2 TMEM116 MPZL1 DTX3L HTR1F TNFRSF14 SPATA31C2 HMGCL TXLNA CAMK1G CPLX2 CCER2 EGR2 EGR4 PPP1R3B TRIM21 OGDHL AOX1 SEMA6D BCAT1 C2CD5 KANK2 PMM1 SNX5 ZDHHC3 EXO1 TMEM205 DCAF11 IRF7 APOBEC3C MAFB NMT2 STAG2 ATP8B1 SIRT3 NR2F1 POLR3G C8orf34 NLRX1 RAB3D ADORA2B ESRRB DTNBP1 ARID5B STX5 KDM2B SPAST SIDT2 MAP7D2 SERTM1 ZBTB42 CCDC71L FIGN ACADS CAMK1D CARD11 SEZ6 CXADR ALDH18A1 LNP1 FLRT3 POU4F2 WDR31 ENPP1 PRKCB GRINA TDRD3 OBSL1 CTTNBP2 ZNF670 SGSH NETO2 PCBP3 SYNDIG1 PARP10 EXOSC7 DKK2 SLC1A1 SAP18 JARID2 DCP1B LMO2 DNAL4 PTTG1IP RNF141 VAC14 ST6GALNAC6 GPR137B GPR153 PHYHD1 ZNF695 RABIF SNTG1 MFSD2A RSPH1 SPATA20 DNAH9 CYB5D2 ARHGAP18 PSME1 MRAP2 RYR2 PKIG MUC19 PLCXD3 MAGI1 PRICKLE1 SOCS1 C17orf107 CLVS2 NEB NTSR1 UNC5A CSPG5 COG4 FN3KRP SYNJ2 PTPN5 APOL6 LYPD3 CAT PSMB8 FGF2 PCSK1 SMIM19 DLG2 PPM1J SMYD2 KCNQ4 ZFP41 MAPK10 TAGAP PDE4B HSPBAP1 CLXN NT5DC1 GSTK1 TMCO4 ABCC1 SV2C RNF180 GNAI1 TIPARP RAET1E SIPA1L1 RBM43 GSDMD DNAJC6 TMEM187 TMEM33 LYNX1 CDK8 BCL11A GCNT4 ASPHD1 NCKAP1L KCNJ12 DEAF1 DHRS4 SLC25A23 KDM5B POPDC3 IGSF9 PML CNTN4 HDAC5 FOXA1 CTSF TNNT1 TSPAN8 PDS5B PDCD1 PDE4D MT1E IFITM1 IFIT3 CCDC3 KCNJ11 SSTR1 FAM184B BIN1
Column: 44319_2024_303_MOESM5_ESM.xlsx-C_STAG2_gene_signature-Unnamed_0

Paper: PMC11624272
